Paper: PMC7970140
Gene lists read by software from the paper's tables and supplementary files (Rummagene). Names were converted to human gene symbols, whatever the organism studied; row order is not kept.

Column: mmc1.xlsx-S5-Gene_Symbol
Caption: Supplemental Tables S1 to S15
Genes (42): ALDOA, CAMK2D, CAMK2G, CREBBP, CUL2, EGFR, EIF4E, EIF4E2, ENO1, ENO2, EP300, ERBB2, GAPDH, HK1, HK2, HMOX1, IFNGR1, IGF1R, INSR, LDHA, LTBR, MAP2K1, MAP2K2, MAPK1, MAPK3, MTOR, NFKB1, PDHA1, PDHB, PDK1, PFKFB3, PFKL, PGK1, PLCG1, RBX1, RELA, RPS6, SERPINE1, SLC2A1, STAT3, TFRC, TIMP1

Column: mmc1.xlsx-S6-Gene_names; mmc1.xlsx-S6-Gene_names_1
Caption: Supplemental Tables S1 to S15
Genes (304): ABAT, ABCB7, ABHD10, ACAA2, ACAD9, ACADM, ACADVL, ACAT1, ACO2, ACOT13, ACOT9, ACSF2, ACTN1, ADPRS, AFG3L2, AHNAK, AHSG, AIFM1, AK3, AK4, ALDH18A1, ALDH1B1, ALDH5A1, ALDH6A1, ALDH7A1, ALDH9A1, ALDOA, APOH, ATAD3A, ATAD3B, ATP2A2, ATP5F1A, ATP5F1B, ATP5F1C, ATP5F1D, ATP5F1E, ATP5MG, ATP5PB, ATP5PD, ATP5PF, ATP5PO, AUH, BCAP31, BCAT2, BCKDHA, BCKDHB, BPHL, C1QBP, CA5B, CALR, CANX, CARS2, CCDC51, CCDC90B, CCT3, CCT5, CCT6A, CCT7, CCT8, CDC42, CISD1, CKAP4, COX4I1, COX5B, COX7A2, CPT2, CS, CYB5B, CYB5R3, D2HGDH, DAP3, DARS2, DBT, DCXR, DDB1, DECR1, DGKK, DGUOK, DHCR24, DLAT, DLD, DLST, DMAC2L, DNAJC19, ECHDC1, ECHS1, ECI1, ECI2, EEF1G, ENO1, ERO1A, ETFA, ETFB, ETHE1, FAHD1, FASTKD1, FASTKD4, FDPS, FDXR, FH, FLAD1, FLNA, FLNB, GANAB, GAPDH, GATC, GATD3, GATM, GFM1, GFM2, GLS, GLUD1, GOT2, GPT2, GRPEL1, GSTK1, GSTZ1, H4C1, HADH, HADHA, HADHB, HARS2, HDHD5, HIBADH, HIBCH, HK1, HMGCL, HNRNPA1, HNRNPD, HNRNPU, HPDL, HSD17B10, HSD17B12, HSDL2, HSP90B1, HSPA5, HSPA8, HSPA9, HSPD1, HSPE1, IARS2, IDH2, IDH3A, IDH3B, IDI1, ITGB1, IVD, KARS1, KRT1, KRT18, KRT19, KRT7, KRT8, L2HGDH, LACTB, LAP3, LARS2, LGALS1, LIAS, LMNA, LMNB1, LNP1, LONP1, LRPPRC, LRRC59, LYPLA1, MCCC1, MCEE, MCU, MCUB, MCUR1, MDH2, ME2, MECR, MMAB, MMUT, MRM3, MRPL11, MRPL12, MRPL19, MRPL28, MRPL39, MRPL45, MRPL47, MRPL53, MRPS18A, MRPS18C, MRPS22, MRPS23, MRPS27, MRPS28, MRPS5, MRPS9, MRRF, MT-ATP8, MTHFD1L, MTHFD2, MTHFS, MTPAP, NADK2, NARS2, NDUFA2, NDUFA5, NDUFA9, NDUFB3, NDUFB6, NDUFS1, NDUFV1, NDUFV2, NFS1, NIPSNAP1, NIPSNAP3A, NNT, NPEPPS, NT5C, NUDT8, OAT, OCIAD2, OGDH, OXA1L, OXCT1, P4HB, PARK7, PC, PCK2, PDHA1, PDHX, PDIA3, PDIA4, PDIA6, PFKP, PHB1, PHB2, PITRM1, PKM, PLEC, PLPBP, PMPCA, PMPCB, PNPT1, POLRMT, PPA2, PPIB, PPIF, PRDX3, PRPF19, PRRC1, PTRHD1, PYCR2, RAB10, RARS2, RBMX, RDH11, RIDA, RPL18A, RPL27, RPN1, S100A10, SARS2, SDHA, SFPQ, SHMT2, SLC25A1, SLC25A11, SLC25A24, SLC25A3, SLC25A4, SLC25A5, SLC25A6, SOD2, SQOR, SSBP1, SSRP1, STOML2, SUCLA2, SUCLG1, SUCLG2, SUPV3L1, TACSTD2, TAGAP, TARS2, TFB2M, TFRC, THEM4, THNSL1, TIMCC, TPX2, TRAP1, TRMT1, TUFM, TXNRD1, TXNRD2, UQCRB, UQCRC1, UQCRC2, VDAC1, VDAC2, VWA8, XPNPEP3, YARS2, YWHAB, YWHAQ, YWHAZ, ZHX1

Column: mmc1.xlsx-S7-Gene_names; mmc1.xlsx-S7-Gene_names_1
Caption: Supplemental Tables S1 to S15
Genes (409): ACAA2, ACOT9, ACSL3, ACTN4, ACTR3, ACTR6, AHCY, AHNAK, ALDH3A2, ALYREF, ANXA1, APOB, APOH, ATAD3B, ATL2, ATP1A1, ATP1B3, ATP5F1A, ATP5F1B, ATP5ME, ATP5PB, ATP5PD, ATP5PF, ATP5PO, ATRX, BAZ1A, BCAP31, BCLAF1, BRD1, BRD8, BRIX1, BRPF1, BRPF3, C10orf88, C1QBP, CALR, CANX, CASP8AP2, CAV1, CBX3, CCDC47, CCNYL1, CCT2, CCT4, CCT5, CCT6A, CCT8, CD59, CD9, CEBPZ, CENPF, CFL1, CGAS, CHD4, CHORDC1, CHRAC1, CKAP4, CLTC, CMAS, CNN3, COMT, COPA, CORO1C, COX17, COX4I1, CREBBP, CRELD2, CS, CTNNA1, CTNNBL1, CTR9, CTSZ, CTTN, CUEDC2, CYB5R3, CYTIP, DBI, DBT, DCXR, DDX17, DDX21, DDX24, DDX39A, DDX39B, DDX5, DECR1, DHCR24, DHX9, DLD, DSP, ECHDC1, ECI1, EEF1G, EEF2, EFHD2, EGFR, EIF4A1, ENAH, ENO1, EP300, EP400, EPB41L1, EPCAM, ERBIN, ERH, ERP29, ERP44, ESF1, ETFA, EXOC4, FASN, FASTKD4, FDPS, FH, FIP1L1, FLNA, FLNB, GAPDH, GARNL3, GLUD1, GOT2, GPD2, GRIPAP1, GTF2I, GTPBP4, H2BC13, H2BC14, H2BC15, H2BC18, H2BC26, H2BC5, H3C1, H3C15, H4C1, HADHA, HDAC1, HDHD3, HDLBP, HEATR1, HK1, HLA-A, HMGA1, HMGCL, HNRNPA1, HNRNPA2B1, HNRNPA3, HNRNPAB, HNRNPD, HNRNPF, HNRNPH1, HNRNPK, HNRNPM, HNRNPU, HSD17B12, HSP90B1, HSPA5, HSPA8, HSPA9, HSPD1, HSPE1, HYOU1, IARS2, ICE1, IDH2, ING3, ING4, INTS1, INTS4, ITGA3, ITGB1, ITGB4, JADE2, JADE3, KAT6B, KAT7, KDM2A, KDM5B, KMT2C, KMT2D, KPNB1, KRR1, KRT16, KRT17, KRT18, KRT19, KRT4, KRT5, KRT7, KRT79, KRT8, KTN1, LBR, LDHA, LGALS1, LIMA1, LMNA, LMNB1, LRPAP1, LRPPRC, MACROH2A1, MARCHF6, MATR3, MCM2, MDH2, ME2, MEAF6, MECP2, MELTF, MKI67, MLXIP, MRPL12, MRPL20, MRPL47, MRPS12, MRPS22, MRPS27, MRPS28, MRPS35, MRPS7, MSN, MTHFD2, MTREX, MTX1, MYC, MYH9, MYT1L, NAA50, NARS2, NCBP1, NCOA2, NDUFA8, NDUFB5, NDUFB6, NDUFB9, NDUFV1, NLN, NOL8, NOLC1, NONO, NPM1, NSRP1, NUCB1, NUCLEOLIN, NUDT21, NUMA1, NUP188, OCIAD2, OGDH, OPA1, P4HB, PAM16, PDHA1, PDIA3, PDIA4, PGAM1, PGAM5, PHF14, PHF3, PHF5A, PITRM1, PKP3, PLEC, PLS3, PPHLN1, PPIA, PPIB, PPIF, PPL, PPP2R1A, PRDX1, PRDX3, PRDX6, PRKDC, PRP4K, PRPF19, PSEN1, PSMA6, PSMB3, PSMC6, PTBP1, RAB21, RACGAP1, RAD50, RAI1, RALY, RAN, RANGAP1, RARS1, RBBP4, RBBP7, RBM14, RBM25, RBM33, RNPS1, RPL10, RPL10A, RPL13A, RPL14, RPL18A, RPL26, RPL27, RPL27A, RPL30, RPL4, RPL5, RPL6, RPL9, RPS11, RPS12, RPS13, RPS23, RPS3A, RPS4X, RPS7, RSF1, RSL1D1, RTRAF, S100A10, S100A14, S100A2, SARNP, SARS2, SAT1, SCAF11, SERPINH1, SET, SF3A3, SFN, SFPQ, SFSWAP, SFXN1, SHMT2, SLC25A3, SLC25A5, SMARCD1, SMC1B, SMC3, SNRNP200, SNRPA1, SNRPB2, SNRPC, SOD2, SON, SPCS2, SPIRE2, SPTBN1, SQOR, SRRM2, SRSF1, SRSF6, SSB, SSRP1, STIP1, SUMO1, SUPT16H, SYNCRIP, SYNRG, TALDO1, TBL3, TCOF1, TCP1, TDRD7, TECR, TET2, TFRC, THOC7, THRAP3, TIMM9, TM9SF3, TMED10, TMEM256, TMPO, TMSB10, TMSB4X, TOP1, TOP2A, TPI1, TPR, TRAP1, TRIM28, TRIM71, TSPAN1, TUBB, TUBB4B, TUFM, TXN, TXNRD2, U2AF2, U2SURP, UBN2, VAMP8, VAPA, VAPB, VDAC1, VDAC2, VDAC3, VTI1B, WBP11, WDR33, WDR75, XRCC5, XRCC6, XRN2, YWHAG, ZFPL1, ZMYND11, ZNF512B, ZNF668, ZRANB2

Column: mmc1.xlsx-S8-Gene_names; mmc1.xlsx-S8-Gene_names_1
Caption: Supplemental Tables S1 to S15
Genes (1634): AAK1, AATF, ABCC1, ABCC2, ABCC4, ABCC5, ABCF1, ABL2, ABLIM1, ABLIM3, ACACA, ACAP2, ACBD5, ACIN1, ACKR3, ACLY, ACOX1, ACSS2, ACTB, ACTL6A, ACVR1B, ADAR, ADCY3, ADD1, ADD3, ADGRL2, ADNP, AEBP2, AFAP1L2, AFDN, AFF4, AGGF1, AHCTF1, AHDC1, AHNAK, AHNAK2, AIF1L, AIFM1, AJUBA, AKAP1, AKAP11, AKAP12, AKAP13, AKAP17A, AKAP5, AKAP8, AKIRIN2, ALDH3A2, ALDOA, ALG3, ALKBH5, ALYREF, AMOTL1, ANAPC1, ANAPC2, ANK3, ANKLE2, ANKRD11, ANKRD12, ANKRD17, ANKS1A, ANLN, AP3B1, AP3B2, APBB2, APC, API5, AREL1, ARFGAP1, ARFGEF2, ARHGAP12, ARHGAP21, ARHGAP23, ARHGAP32, ARHGAP5, ARHGEF11, ARHGEF12, ARHGEF16, ARHGEF18, ARHGEF26, ARID1A, ARID2, ARID3A, ARID4A, ARID4B, ARID5B, ARK2N, ARL6IP4, ARL6IP6, ARMCX3, ARRB1, ASAP2, ASH1L, ASPM, ASPSCR1, ASXL1, ASXL2, ATAD2, ATAD2B, ATAD5, ATF7IP, ATG9A, ATL1, ATL3, ATN1, ATP13A3, ATP1A1, ATP1B3, ATP2B1, ATP2B4, ATP5MF, ATP6V0A2, ATP7A, ATR, ATRX, ATXN2, ATXN2L, ATXN7L3, BABAM1, BACC1, BACH1, BAIAP2, BAP1, BASP1, BAZ1A, BAZ1B, BAZ2A, BAZ2B, BBOF1, BBX, BCKDHA, BCL2L12, BCL2L13, BCL6, BCL7C, BCL9, BCL9L, BCLAF1, BCOR, BDP1, BET1, BICDL2, BICRAL, BIN1, BLM, BLTP1, BLTP2, BMP2K, BMPR2, BNIP2, BNIP3, BOD1L1, BPTF, BRAP, BRCA1, BRCA2, BRD1, BRD3, BRD4, BRD7, BRD8, BRMS1L, BRPF1, BRPF3, BRWD1, BRWD3, BSDC1, BSG, BUB3, BUD13, BYSL, C12orf43, C14orf93, C1QBP, C1orf52, C2CD2, C2CD5, C6orf132, C9orf78, CAAP1, CABIN1, CACNA1C, CACNG4, CAD, CALU, CAMSAP2, CANX, CAPN15, CAPZA1, CAPZA2, CARMIL1, CASC3, CASK, CASP8AP2, CAST, CAV1, CAV2, CAVIN1, CAVIN2, CBX3, CBX5, CBX6, CBX8, CCAR1, CCAR2, CCDC14, CCDC171, CCDC6, CCDC82, CCDC86, CCDC88A, CCNB2, CCNH, CCNK, CCNL1, CCNL2, CCNT1, CCNYL1, CCP110, CCT3, CCT8, CD2AP, CD44, CD74, CDC25B, CDC26, CDC40, CDC42, CDC42BPA, CDC42EP1, CDCA2, CDCA3, CDCA7L, CDCA8, CDK10, CDK11B, CDK12, CDK13, CDS2, CDYL, CELSR1, CENPC, CENPF, CENPO, CENPU, CEP128, CEP131, CEP170, CEP350, CEP43, CEP55, CEP72, CERS4, CETN2, CFL1, CGN, CHAF1A, CHAF1B, CHAMP1, CHCHD3, CHD1, CHD2, CHD3, CHD4, CHD6, CHD7, CHD8, CHD9, CHM, CHMP7, CHP1, CHTF18, CIAPIN1, CIC, CIT, CLASP1, CLASRP, CLCC1, CLINT1, CLIP1, CLK3, CLMN, CLNS1A, CLOCK, CLPTM1L, CLSPN, CLUH, CMTR1, CNNM4, CNOT12, CNPY3, COBLL1, COIL, COL17A1, COPB2, COPS3, CPD, CPSF7, CRAMP1, CREBBP, CRY1, CRYBB1, CRYBG3, CSTF2T, CSTF3, CTDP1, CTNNA1, CTNND1, CTPS1, CTR9, CTTN, CTTNBP2NL, CUL4B, CUX1, CWC22, CWC25, CXADR, CYBRD1, DAB2IP, DARS1, DARS2, DAXX, DBF4, DBNL, DCLRE1A, DCP1A, DCP1B, DCUN1D5, DDB2, DDX1, DDX20, DDX21, DDX24, DDX27, DDX42, DDX46, DDX47, DDX51, DDX55, DEAF1, DEK, DENND4A, DENND4C, DGCR8, DHCR7, DHX29, DHX8, DIDO1, DIP2B, DKC1, DLG1, DLG5, DLGAP4, DLX6, DMXL1, DNAJC1, DNAJC19, DNAJC2, DNAJC5, DNM1, DNM1L, DNMT1, DNTTIP2, DOCK10, DOCK8, DOT1L, DPF2, DPYSL2, DSG2, DSP, DST, DTL, DTX3L, DUT, DYNC1LI1, EAF1, EBAG9, EDC3, EDC4, EEF1D, EEPD1, EGFR, EHBP1, EHBP1L1, EHD2, EHHADH, EHMT1, EI24, EIF2B4, EIF2B5, EIF2S2, EIF4B, EIF4G1, EIF4G2, EIF4G3, EIF5, EIF5B, ELF1, ELF2, ELF3, ELK3, ELK4, EMSY, EP300, EP400, EPB41, EPB41L1, EPB41L2, EPHA2, EPHB2, EPN2, EPN3, EPS15, EPS15L1, ERAL1, ERBB2, ERBB3, ERBIN, ERCC5, ERCC6, ERCC6L, ERGIC3, ESCO2, ESF1, ESYT1, ESYT2, ETFA, EXD2, EXOSC7, EXOSC9, EZH2, FAM110C, FAM120A, FAM169A, FAM177A1, FAM234A, FAM234B, FAM76B, FANCD2, FANCE, FANCM, FARP1, FARP2, FASN, FBL, FCHO2, FGD6, FIP1L1, FKBP15, FKBP5, FLCN, FLII, FLNA, FLNB, FLVCR1, FNBP4, FNDC3A, FNDC3B, FOSL2, FOXA1, FOXK1, FOXK2, FOXL2, FOXO1, FOXO3, FRA10AC1, FRYL, FTSJ3, FUBP1, FUBP3, FXR1, FYTTD1, FZD6, G3BP2, GALNT3, GATAD2B, GBF1, GCFC2, GFPT1, GID8, GIGYF2, GLE1, GMPS, GNAI3, GNG12, GNG5, GNL3L, GOLGA5, GOLGB1, GOLM1, GON4L, GORASP2, GPALPP1, GPATCH1, GPATCH2, GPATCH2L, GPATCH4, GPATCH8, GPKOW, GPR39, GPRC5A, GPRIN1, GPSM2, GRAMD1A, GRAMD1B, GRAMD1C, GRAMD2B, GRHL1, GRHL2, GRIP1, GRK2, GSE1, GTF2F1, GTF2I, GTF3C1, GTF3C2, GTF3C3, GTF3C4, GZF1, H1-10, H1-2, H1-3, H1-4, H1-5, H4C1, HAT1, HAUS6, HCAR2, HCAR3, HCFC1, HDAC1, HDAC2, HDGF, HDGFL2, HDLBP, HEATR1, HEATR5B, HERC2, HES1, HID1, HIGD1A, HIRA, HIRIP3, HIVEP1, HIVEP3, HLA-A, HLA-C, HMGA1, HMGA2, HMGN5, HMGXB4, HNRNPA1, HNRNPD, HNRNPDL, HNRNPH1, HNRNPK, HNRNPR, HNRNPU, HNRNPUL1, HNRNPUL2, HOMER3, HPS5, HSF1, HSPA4, HSPD1, HTATSF1, HUWE1, IARS1, IBTK, ICE1, ICE2, IFI16, IFIT3, IFNAR1, IGF2BP1, IGF2BP3, IGF2R, IGFBP3, IGSF9, IK, IKBKG, IL1RAP, ILF2, ILF3, IMMT, INAVA, INCENP, INF2, ING5, INO80B, INPPL1, INTS1, INTS10, INTS12, INTS13, INTS3, INTS6, INTS9, IPO5, IRF2BP1, IRF2BP2, IRF2BPL, ISCA1, ITCH, ITGB1, ITGB4, ITPR2, ITPR3, ITPRID2, ITSN1, ITSN2, IWS1, JADE1, JARID2, JMJD1C, JOSD1, JPH1, JPT1, JRKL, JUP, KANK1, KANSL1, KANSL3, KAT6A, KAT7, KAT8, KATNA1, KAZN, KCTD1, KCTD15, KDM1B, KDM2A, KDM2B, KDM3A, KDM3B, KDM5A, KDM5C, KDM6A, KGD4, KIAA0753, KIAA0930, KIAA1217, KIAA1671, KIDINS220, KIF13A, KIF18B, KIF1C, KIF20A, KIF20B, KIF23, KIF4A, KIFC1, KLC1, KLF3, KLF5, KLRG2, KMT2A, KMT2B, KMT2C, KMT2D, KNL1, KNOP1, KPNA3, KPNA6, KPNB1, KRI1, KRR1, KRT17, KRT18, KRT19, KRT4, KRT5, KRT7, KRT72, KRT8, KRT80, KRTCAP3, KTN1, L3MBTL2, LAD1, LAMTOR1, LARP1, LARP4, LARP7, LAS1L, LBR, LCOR, LEMD2, LEO1, LIG1, LIG3, LIMA1, LIMCH1, LIN52, LIN54, LIN9, LMNA, LMNB1, LMNB2, LMO7, LMTK2, LPCAT2, LPO, LRCH1, LRPPRC, LRRC41, LRRC47, LRRC8D, LRRC9, LRWD1, LSM12, LSM14A, LSM14B, LUZP1, LYN, LYST, LZTS2, MACF1, MACO1, MACROH2A1, MACROH2A2, MADD, MAK16, MAP1B, MAP4, MAP4K4, MAP7D1, MAP7D3, MAPK1IP1L, MARCKS, MARCKSL1, MARK2, MARK3, MASTL, MATR3, MAVS, MBD2, MBIP, MBOAT2, MBOAT7, MCCC1, MCM3, MCM3AP, MCM4, MCM6, MCPH1, MCRS1, MDC1, MDN1, MECOM, MECP2, MED1, MED12, MED13, MED13L, MED14, MED19, MEPCE, MFAP1, MFSD6, MGA, MGME1, MIA3, MICAL3, MICALL1, MIDEAS, MIER1, MIER3, MIGA2, MIOS, MIS18BP1, MISP, MKI67, MLLT1, MLLT10, MLLT3, MLLT6, MON1B, MORC2, MOSPD2, MPDZ, MPHOSPH10, MPHOSPH6, MPHOSPH8, MPLKIP, MPND, MPP7, MPRIP, MPZL1, MRGBP, MRPS18B, MRTO4, MSANTD3, MSH6, MSL1, MSL3, MTA1, MTA3, MTBP, MTCL2, MTDH, MTF1, MTFR1, MTMR3, MTX3, MUC1, MXD1, MYBBP1A, MYBL2, MYCBP2, MYH10, MYH9, MYO18A, MYO1C, MYO9B, MYOF, MZF1, NACA, NADK2, NAF1, NAP1L4, NASP, NAT10, NAV1, NBEAL2, NBN, NCAPG, NCBP1, NCBP3, NCOA2, NCOA3, NCOR1, NCOR2, NDC1, NDEL1, NECTIN1, NECTIN2, NEDD4L, NELFA, NELFE, NEMF, NEMP1, NEXN, NF2, NFAT5, NFE2L2, NFIC, NFIL3, NFRKB, NFXL1, NFYA, NHERF1, NHSL3, NIFK, NIPBL, NKAP, NKTR, NMT1, NOB1, NOC2L, NOC3L, NOL4L, NOL8, NOL9, NOLC1, NOM1, NOMO1, NOP14, NOP2, NOP56, NOP58, NOPCHAP1, NPM1, NQO1, NR2C2, NRBP1, NRDC, NRG1, NRIP1, NSD1, NSD2, NSFL1C, NSL1, NSRP1, NSUN2, NTHL1, NUCKS1, NUCLEOLIN, NUFIP2, NUMA1, NUMB, NUP107, NUP133, NUP153, NUP155, NUP188, NUP210, NUP214, NUP35, NUP50, NUP54, NUP85, NUP88, NUP98, OBI1, OCIAD1, ODF2, OFD1, OGFR, OIP5, OPHN1, ORAI2, OSBP, OSBPL10, OSBPL11, OSBPL3, OSBPL8, OSBPL9, OSMR, OVOL2, PA2G4, PABPN1, PAICS, PAK1, PAK2, PALB2, PALM, PALM2AKAP2, PALM3, PAM16, PAPOLA, PARD3, PARD6B, PARG, PARN, PARP1, PARP14, PARVA, PATJ, PAX9, PAXBP1, PBRM1, PBXIP1, PCBP2, PCDH1, PCF11, PCIF1, PCM1, PCNX3, PDCD11, PDCD4, PDE8A, PDIA6, PDLIM1, PDS5A, PDS5B, PDXDC1, PDZD8, PEA15, PEAK1, PELP1, PEX1, PEX14, PGAM5, PGM1, PGRMC1, PGRMC2, PHACTR4, PHAX, PHB1, PHB2, PHC1, PHC3, PHF10, PHF12, PHF14, PHF2, PHF20, PHF3, PHF6, PHF8, PHIP, PHLDA2, PHLDB1, PHLDB2, PHRF1, PI4KA, PIGR, PIK3C2A, PIMREG, PITPNM3, PITX1, PKP2, PKP3, PKP4, PLB1, PLEC, PLEKHA5, PLEKHA6, PLEKHA8, PLEKHG3, PLEKHG6, PLRG1, PLS3, PML, PNISR, PNKP, PNN, PNPLA2, PNPLA6, POGZ, POLA2, POLD3, POLDIP3, POLR1A, POLR1F, POLR1G, POLR2A, POLR3E, POP1, PPA2, PPFIA1, PPFIBP1, PPHLN1, PPIG, PPIP5K2, PPL, PPP1R10, PPP1R12A, PPP1R18, PPP1R9B, PPP4R2, PPP6R3, PRCC, PRKAR1A, PRKAR2A, PRKCD, PRKDC, PRKRA, PROSER1, PROSER2, PRP4K, PRPF3, PRPF38B, PRPF40A, PRPF40B, PRR12, PRR14L, PRRC2A, PRRC2B, PRRC2C, PSIP1, PSMA5, PSMB10, PSMD1, PSMD2, PSMD4, PTCD3, PTDSS1, PTMA, PTPN1, PTPN12, PTPN2, PTPN3, PUM1, PUM2, PWWP2A, PYCR2, PYGO2, QSER1, RAB10, RAB11FIP1, RAB34, RAB6A, RAB8A, RABEP1, RABGAP1L, RACGAP1, RAD18, RAD23A, RAD23B, RAD50, RAD9A, RAI1, RAI14, RALBP1, RALGAPA2, RANBP1, RANBP2, RANBP3, RASAL2, RAVER1, RB1, RB1CC1, RBBP5, RBBP6, RBM10, RBM12B, RBM15, RBM15B, RBM17, RBM23, RBM25, RBM26, RBM33, RBM39, RBM4, RBM6, RBM8A, RBMS2, RBMX, RBMX2, RBMXL1, RCC1, RCOR1, RCOR3, RECQL5, REEP3, REPS1, RER1, RESF1, REST, REV1, REXO1, RFC1, RFX7, RHBDF2, RIC8A, RIF1, RIOK2, RLF, RNASEH1, RNF113A, RNF168, RNF169, RNF213, RNF5, RNPS1, RPL12, RPL13, RPL17, RPL18, RPL18A, RPL3, RPL4, RPL5, RPP30, RPP38, RPRD1B, RPRD2, RPS27, RPS3, RPS3A, RPS6KC1, RPS8, RPTOR, RPUSD2, RRAGC, RRAS2, RRBP1, RREB1, RRM2, RRP15, RRP1B, RRP8, RSBN1L, RSF1, RSL1D1, RSRC2, RTF1, RTN3, RTN4, RUNX1, RUNX2, RXYLT1, RYBP, S100A16, SACK1B, SACK1D, SACK1H, SAFB, SAFB2, SAMHD1, SAP130, SAP30BP, SAR1A, SART1, SART3, SAXO6, SBNO1, SCAF1, SCAF11, SCAF4, SCAF8, SCAMP3, SCAMP4, SCD, SCEL, SCFD1, SCML2, SCRIB, SDC1, SDK1, SEC16A, SEC62, SELENOS, SENP1, SENP2, SENP5, SENP6, SERBP1, SERPINB7, SET, SETD2, SETDB1, SETX, SF1, SF3A1, SF3B1, SF3B2, SF3B3, SFMBT1, SFPQ, SFSWAP, SGO1, SH3BP1, SH3BP4, SH3KBP1, SHANK2, SHB, SHCBP1, SHROOM3, SIN3A, SIPA1L1, SIPA1L3, SKIC2, SKP1, SLC12A4, SLC12A6, SLC16A1, SLC16A2, SLC1A5, SLC25A1, SLC25A11, SLC29A2, SLC35B2, SLC38A1, SLC38A12, SLC38A7, SLC39A10, SLC39A7, SLC3A2, SLC46A1, SLC4A7, SLC66A2, SLC6A15, SLC6A6, SLC7A6, SLC9A1, SLF2, SLIRP, SLK, SLMAP, SLTM, SLU7, SLX4IP, SMARCA1, SMARCA2, SMARCA4, SMARCA5, SMARCAD1, SMARCC1, SMARCC2, SMARCD2, SMC3, SMC6, SMCHD1, SMN1, SMTN, SNAP23, SNAPC4, SNAPIN, SNRNP200, SNRPD2, SNTB2, SNUPN, SON, SOWAHC, SOX13, SOX15, SP1, SP100, SP110, SP4, SPAG9, SPATS2L, SPECC1, SPECC1L, SPEG, SPEN, SPIN1, SPIRE1, SPRYD4, SPTAN1, SPTBN1, SQSTM1, SRC, SRCAP, SRCIN1, SRFBP1, SRPK1, SRPRA, SRPRB, SRRM1, SRRM2, SRRT, SRSF10, SRSF11, SRSF2, SRSF3, SRSF4, SRSF5, SRSF6, SRSF8, SSB, SSH2, SSRP1, STARD13, STAU1, STIM1, STK11IP, STK3, STMN1, STRIP1, STRIP2, STRN3, STT3B, STUB1, STX18, STX4, STX6, STXBP5, SUB1, SUCLA2, SUCO, SUGP1, SUGP2, SUMO1, SUN2, SUPT16H, SUPT20H, SUPT5H, SUPT7L, SURF2, SURF6, SUV39H1, SUV39H2, SVIL, SYBU, SYMPK, SYNE1, SYNE2, SYNPO, SYNPO2, SYNRG, SYTL4, TACC1, TAF1, TAF12, TAF1D, TAF3, TAF6, TAF7, TANC1, TAOK2, TASOR, TASOR2, TAX1BP3, TBC1D30, TBC1D4, TBC1D5, TBL1XR1, TCEA1, TCEA3, TCEAL4, TCERG1, TCF20, TCOF1, TERF2, TERF2IP, TET2, TEX2, TFAP2C, TFAP4, TFDP1, TFDP2, TFE3, TFIP11, TFPT, TGIF2, TGOLN2, TGS1, THOC2, THOC5, THRAP3, THUMPD1, TIAM1, TICRR, TIMM8A, TINF2, TJAP1, TJP1, TJP2, TJP3, TK1, TLE1, TLE3, TLE4, TLN2, TMBIM1, TMC4, TMCC1, TMCC3, TMEM115, TMEM131, TMEM184C, TMEM201, TMEM209, TMEM214, TMEM230, TMEM44, TMEM87A, TMEM94, TMF1, TMOD3, TMPO, TMX1, TNFAIP2, TNFRSF21, TNIK, TNRC18, TNS3, TOE1, TOMM22, TOMM34, TOP2A, TOP2B, TOPBP1, TOPORS, TOR1AIP1, TOR1AIP2, TP53, TP53BP1, TP53I11, TP63, TPD52L2, TPI1, TPMT, TPR, TPX2, TRA2A, TRAF2, TRAF4, TRAPPC9, TRERF1, TRIM2, TRIM24, TRIM25, TRIM28, TRIM29, TRIM3, TRIOBP, TRIP11, TRIP12, TRIT1, TRRAP, TRUB1, TSC22D4, TSPAN13, TTC1, TTC14, TTC33, TTC7A, TTF1, U2SURP, UBAP2L, UBE2O, UBE4B, UBN1, UBR5, UBTD1, UBTF, UFD1, UHRF1, UHRF2, UIMC1, USH2A, USO1, USP1, USP10, USP15, USP20, USP24, USP32, USP34, USP36, USP42, USP6NL, USP8, UTP14A, UTP14C, UTP18, UTP20, UTP25, UTP3, UTP6, VANGL1, VAPA, VAPB, VCL, VDAC1, VDAC2, VPS13B, VPS13D, VPS50, VPS72, VRK2, VRK3, VTI1A, WAC, WAPL, WARS1, WBP11, WDHD1, WDR20, WDR43, WDR44, WDR48, WDR7, WDR70, WDR75, WDR77, WIZ, WNK1, WRN, WRNIP1, WTAP, XAB2, XPC, XRCC1, XRCC5, XRCC6, XRN2, YAF2, YAP1, YBX1, YBX3, YEATS2, YES1, YIPF1, YTHDC1, YTHDC2, YTHDF2, YWHAE, YWHAZ, YY1, YY1AP1, ZBTB17, ZBTB18, ZBTB21, ZBTB38, ZBTB44, ZBTB6, ZBTB7A, ZC3H11A, ZC3H13, ZC3H14, ZC3H18, ZC3H4, ZC3HC1, ZCCHC8, ZCRB1, ZDHHC5, ZFC3H1, ZFHX3, ZFP91, ZFPM1, ZFR, ZFYVE19, ZHX2, ZIC4, ZKSCAN1, ZMYM2, ZMYM3, ZMYM4, ZMYM6, ZMYND8, ZNF106, ZNF148, ZNF174, ZNF185, ZNF217, ZNF281, ZNF286A, ZNF318, ZNF326, ZNF335, ZNF367, ZNF385A, ZNF408, ZNF462, ZNF512B, ZNF516, ZNF532, ZNF592, ZNF609, ZNF624, ZNF629, ZNF638, ZNF639, ZNF652, ZNF687, ZNF691, ZNF768, ZNF777, ZNF800, ZNF827, ZNF830, ZNHIT3, ZRANB2, ZRSR2, ZSCAN29, ZYX, ZZZ3

Column: mmc1.xlsx-S9-Gene_names
Caption: Supplemental Tables S1 to S15
Genes (103): ABHD10, ACAA2, ACAD9, ACADVL, ACOT9, AK4, ALDH5A1, ALDOA, ANXA1, ATP5F1A, ATP5F1B, ATP5F1C, ATP5PB, ATP5PD, ATP5PO, BCAT2, CANX, COX4I1, CS, DBT, DHTKD1, DLD, DLST, ECH1, EEF1A2, ENO1, ETFA, FAM181B, FH, FLNA, GAPDH, GFM2, GLS, GLUD1, GOT2, GSTK1, H4C1, HADH, HADHA, HADHB, HARS2, HDHD3, HDHD5, HNRNPA1, HSPA5, HSPA8, HSPA9, HSPD1, HSPE1, IARS2, IBA57, ISOC2, KRT1, KRT18, KRT19, KRT7, KRT8, LACTB, LMNA, LNP1, LRPPRC, MDH2, ME2, MECR, MIF, MRPS18B, MTHFD2, NIPSNAP3A, NNT, OXCT1, PDIA3, PFKP, PFN1, PGK1, PHB1, PKM, PMPCB, PNPT1, POLRMT, PPIF, PRDX1, RPL13A, RPL27, SARS2, SDHA, SHMT2, SLC25A24, SLC25A5, SLC25A6, SOD2, SQOR, SSBP1, STOML2, SUCLG1, SUCLG2, TKT, TRAP1, TUFM, TXN, TXNRD2, YARS2, YWHAQ, YWHAZ
